Source: Rummagene, which extracts columns of genes from supplementary tables. Genes are given as human symbols even where the study used another organism, and not in the table's order.

Genes (92): ADA ARTN AXIN1 CASP8 CCL11 CCL13 CCL19 CCL2 CCL20 CCL23 CCL25 CCL28 CCL3 CCL4 CCL7 CCL8 CD244 CD274 CD40 CD5 CD6 CD8A CDCP1 CSF1 CST5 CX3CL1 CXCL1 CXCL10 CXCL11 CXCL5 CXCL6 CXCL8 CXCL9 DNER EIF4EBP1 FGF19 FGF21 FGF23 FGF5 FLT3LG GDNF HGF IFNG IL10 IL10RA IL10RB IL12B IL13 IL15RA IL17A IL17C IL18 IL18R1 IL1A IL2 IL20 IL20RA IL22RA1 IL24 IL2RB IL33 IL4 IL5 IL6 IL7 KITLG LIF LIFR LTA MMP1 MMP10 NGF NRTN NTF3 OSM PLAU S100A12 SIRT2 SLAMF1 STAMBP SULT1A1 TGFA TGFB1 TNF TNFRSF11B TNFRSF9 TNFSF10 TNFSF11 TNFSF12 TNFSF14 TSLP VEGFA
Column: CTM2-16-e70843-s004.docx-0-Gene

Genes (7): CCL7 CD244 CSF1 CXCL10 IL10RB IL18 TNF
Column: CTM2-16-e70843-s001.docx-0-Specifically_downregulated_in_ssICIAM

Genes (9): CCL19 CD5 CDCP1 CXCL11 CXCL9 IL12B LTA TNFRSF9 TNFSF11
Column: CTM2-16-e70843-s001.docx-0-Commonly_downregulated_in_ssICIAM_and_srICIAM

Paper: PMC13643220
